Paper: PMC11491831
Gene lists read by software from the paper's tables and supplementary files (Rummagene). Names were converted to human gene symbols, whatever the organism studied; row order is not kept.

Column: supplementary_table_s4_bbae519.xlsx-Positive-Table_S4_TrCP_degrons_with_annotated_properties
Genes (20): FBXO5, PDCD4, FOXN2, ZNF395, CTNNB1, EEF2K, NCKAP5L, MTSS1, LPIN1, NFKB1, FNIP1, TANC1, HIVEP2, AXIN2, TIAM1, RAPGEF2, NFKBIA, BORA, ATF4, CLSPN
